Source: Rummagene, which extracts columns of genes from supplementary tables. Genes are given as human symbols even where the study used another organism, and not in the table's order.

Genes (16): LIM2 GATA3 TTLL5 ERG28 THEM4 SIGLEC12 OAZ3 ETFB SIGLEC10 C2CD4D NKG7 TDRKH CLDND2 LINGO4 RORC VSIG10L
Column: nihms672869.nxml--lncRNA
Caption: IFNG were co-expressed and that GATA3-AS1 and GATA3 were co-expressed in T cell cultures (**Table 1**)  TH lineage specific lncRNAs are co-expressed with neighboring protein-coding genesTh1IFNG-AS1AC007278.2(AC007278.3 adjacent to AC007278.2, also co-expressed with IL18RAP intragenic, sense)Th2GATA3-AS1GATA3CTD-2616J11.3VSIG10LETFBCLDND2NKG7LIM2SIGLEC10SIGLEC12Th17RP11-98D18.3OAZ3TDRKHLINGO4RORCC2CD4DTHEM4AC007182.6C14orf1TTLL5

Paper: PMC4410435
